Paper: PMC4343181
Source: Rummagene, which extracts columns of genes from supplementary tables. Genes are given as human symbols even where the study used another organism, and not in the table's order.

Column: 12915_2015_116_MOESM3_ESM.xlsx-Intestine_unique-human_hortolog
Genes (39): CEBPG, SLC35H1, SOX8, CENPE, GSC, CEBPZ, ZNF598, ZFP36L1, BDP1, HOXB3, VEZF1, SLURP1, RAPH1, CDC5L, POLE4, ZNF408, ETV2, RNF168, ZNF629, MBNL2, DNAJC1, ZGPAT, BAZ1A, SIX1, NEFH, KCMF1, ZNF646, ZNF660, RCOR3, ZNF32, ZNF528, SCAF11, PRG4, ZFAT, ZNF546, MKRN1, ZBTB33, ZDHHC14, GALM

Column: 12915_2015_116_MOESM3_ESM.xlsx-Pharynx_unique-human_hortolog
Genes (6): GMEB2, GLI3, ZFP36L1, ZNF415, DMRTA1, ACIN1

Column: 12915_2015_116_MOESM3_ESM.xlsx-Body_Muscle_unique-human_hortolog
Genes (5): ZSCAN2, ZFHX4, PRDM16, TCHH, SNAPC1
